Paper: PMC9027570
Source: Rummagene, which extracts columns of genes from supplementary tables. Genes are given as human symbols even where the study used another organism, and not in the table's order.

Column: fendo-13-834187.nxml--Node_name
Caption: the VEGF (KDR), and albumin (ALB). DDIT3 got the highest score by algorithm ( **Table 1**)  Intersection genes evaluated by BottleNeck and EcCentricity in the PPIDDIT3PRDX4CEBPBRAC2CLIC2ALBKDRCCL4CCL3AGR2LGALS1NLRC5ANO5
Genes (13): AGR2, ALB, ANO5, CCL3, CCL4, CEBPB, CLIC2, DDIT3, KDR, LGALS1, NLRC5, PRDX4, RAC2
